Paper: PMC9478378
Gene lists read by software from the paper's tables and supplementary files (Rummagene). Names were converted to human gene symbols, whatever the organism studied; row order is not kept.

Column: fimmu-13-961094.nxml--Upstream_Regulator
Caption: IPA allowed us to identify many potential upstream regulators in the rASP-1-activated cDCs ( **Table 1**)  Top 21 differentially expressed genes in rASP-1-activated human cDCs and their associated targets in innate cell pathwaysOSCARTLR7RNASE2CSF2RNASE1TNFSELPLGTSLPFCGR2ATLR2PF4TLR8S100A8CD40TLR4IL17ARELAIL4TSC22D3IL2IL13TREM1ILF3IL10BTK
Genes (25): BTK CD40 CSF2 FCGR2A IL10 IL13 IL17A IL2 IL4 ILF3 OSCAR PF4 RELA RNASE1 RNASE2 S100A8 SELPLG TLR2 TLR4 TLR7 TLR8 TNF TREM1 TSC22D3 TSLP

Column: DataSheet_1.csv--Gene_name
Caption: genes (n=213; C). Gene lists used in (B) and (C) can be found in **Supplementary Table 1**  Differentially expressed genes (DEG) in rASP-1-activated human cDCs versus media alone  Click here for additional data file
Genes (756): A2M ABCA5 ABCG2 ABI3 ABTB2 ABTB3 ACHE ACKR3 ACRBP ACTA2 ACTR3B ADA ADA2 ADAM19 ADAMDEC1 ADAMTS10 ADAMTS14 ADARB1 ADGRG2 ADISSP ADORA2A ADORA2B ADORA3 ADTRP AFDN AFF2 AFF3 AHNAK2 AIF1 AIFM3 AK4 AK8 ALDH3B1 ALOX15B ALOX5 ALS2CL ANKH ANKLE2 ANKRD1 ANKRD33B ANTXR1 APBA1 APBB1IP APOC1 APOE APOL1 APOL4 APOO AQP9 ARAP2 ARHGAP4 ARL4A ARPIN ASAP2 ASB13 ASGR2 ASRGL1 ATP10A ATP11C ATP1B2 ATP6V0D2 ATP6V0E2 AXL B3GNT8 B4GALNT1 BAALC BASP1 BATF3 BCL2A1 BCL2L11 BCL2L14 BCL3 BIRC3 BLVRA BMAL2 BMP6 BTG1 C10orf105 C11orf21 C17orf58 C1QC C1QTNF1 C1orf162 C2CD4A C2CD4B C3orf52 CA12 CACNB3 CALCRL CALHM2 CALML4 CAMK1 CAMK1G CAMK2D CAPN2 CARD14 CARD9 CASTOR1 CASZ1 CBFA2T3 CBLN3 CBR3 CCDC112 CCDC149 CCDC50 CCDC80 CCDC9B CCL1 CCL17 CCL19 CCL22 CCL24 CCR2 CCR6 CCR7 CCSER1 CD101 CD180 CD1D CD200 CD22 CD226 CD244 CD274 CD300A CD302 CD36 CD4 CD40 CD52 CD72 CD80 CD82 CD83 CD9 CDC14B CDCA7L CDKN1A CDYL2 CEACAM19 CEBPD CELF6 CEP135 CERKL CERS4 CERS6 CFAP73 CFB CFD CGN CHIT1 CHN2 CHST13 CHST2 CITED4 CKB CLCF1 CLEC10A CLEC11A CLEC7A CLU CNKSR3 CNN3 CNTNAP2 COL23A1 COL5A3 COL8A2 COLEC12 COXFA4L3 CPED1 CPVL CRACD CRIP1 CRISPLD2 CRLF2 CRYL1 CSF1 CSF3R CST3 CSTA CTHRC1 CTSD CTTN CTTNBP2 CXCL1 CXCL13 CXCL2 CXCL5 CXCL8 CYBRD1 CYP27B1 CYRIA CYSLTR1 DDAH2 DEF6 DEPP1 DEPTOR DHRS9 DISC1 DLL4 DNASE2 DOK2 DPCD DPEP2 DSG2 DUSP14 DUSP23 DUSP5 E2F7 EBI3 ECE1 EEIG2 EEPD1 EFNA5 EHD1 EHD2 EHF EIF4EBP1 ELOVL7 EMILIN1 ENOX1 ENTHD1 EPB41L1 EPHB2 EPOP EPS8 EPS8L2 EREG ERICH1 ESYT1 ETV3 EXT1 EYA4 F13A1 F5 FAAH FABP4 FAM131C FAM13A FAR2 FAS FBN1 FBXO41 FCER1A FCGR1A FCGR2B FCGRT FCMR FCN1 FERMT2 FES FFAR4 FGD4 FGD5 FGL2 FLI1 FN1 FOSL2 FOXD4L1 FOXRED2 FRMD4B FRY FSCN1 FSD1L FSTL1 FUCA1 FUT1 FZD6 G0S2 GADD45A GADD45B GALM GAPT GASK1B GATM GBP1 GBP4 GCHFR GCKR GCLC GCSAM GFPT2 GGT5 GHDC GJB2 GNAO1 GNGT2 GP1BA GPD1L GPNMB GPR146 GPRIN3 GRAMD1A GRAMD4 GUCY1A1 GUCY1B1 H3C6 H6PD HAMP HAPLN3 HAVCR2 HCAR3 HFE HHEX HIC1 HIVEP1 HLA-DOB HMGCS1 HOMER3 HPD HS3ST3B1 HSD11B1 HTRA1 ICAM3 ID3 IDH2 IDO1 IER3 IER5L IFITM10 IFITM2 IFITM3 IGF1R IGFBP3 IGSF8 IL12B IL15 IL15RA IL18BP IL1A IL1B IL1R2 IL2RA IL4I1 IL7 IL7R IMPA2 INHBA IPCEF1 IQSEC2 IRF4 IRF6 ITGA1 ITGA4 ITGAV ITGB3 ITGB5 ITGB8 ITIH1 ITIH3 JADE3 JAK3 JDP2 JUP KCNN1 KCNQ1 KCTD12 KCTD15 KIF2A KLF2 KYNU L3MBTL4 LAD1 LAMB2 LAMC2 LAMP3 LAYN LCLAT1 LDLRAD3 LIMCH1 LIMS2 LINGO3 LIPA LMO2 LOXL2 LPAR5 LPAR6 LPCAT2 LRG1 LRMDA LRP1 LRP3 LRP5 LTA4H LXN LY6E LY75 LY86 LY9 LYL1 LYPD3 LYST MAF MAFB MAFF MAML3 MAMLD1 MAOA MAP1LC3A MAP3K13 MAP3K21 MAP3K8 MAPK11 MARCKS MARVELD1 MATN2 MBOAT1 MBOAT2 MCOLN2 MEF2C MEFV MERTK MET MFNG MGST2 MICALL2 MMP2 MMP7 MNDA MPEG1 MPZL2 MS4A4A MS4A6A MSANTD3 MSC MSMO1 MSR1 MT2A MTSS2 MTURN MTUS1 MYB MYCL MYH11 MYLK MYO1B MYO1G MYO5C MYO7B N4BP2L1 NAAA NAIP NAMPT NAV2 NBL1 NCCRP1 NCEH1 NCF4 NCK2 NCKAP5L NEDD4L NEFH NET1 NFAM1 NFKBIA NFKBIZ NFXL1 NHSL1 NHSL2 NIBAN1 NOXA1 NPR1 NR4A3 NRGN NRP2 NRXN2 NT5DC3 NTHL1 NUB1 NUP98 OLFM1 OPHN1 OPRL1 OSBPL1A OSBPL5 OTUD7B OTULINL P2RY1 P2RY11 P2RY6 PALD1 PALLD PAPLN PAQR4 PARM1 PARVG PCCA PCDHGC3 PDCD1LG2 PDE4B PDGFA PDIA5 PDK4 PDLIM1 PECAM1 PEMT PHETA1 PHOSPHO1 PHYH PIM2 PKIB PKN3 PLA2G15 PLAT PLB1 PLCB1 PLCB2 PLEKHG1 PLEKHM3 PLXDC2 PLXNA2 PMFBP1 PNKD PNRC1 POGLUT1 POLR1G POPDC3 PPA1 PPARG PPP1R14A PPP1R15B PPP1R16B PRAM1 PRDM16 PRDM8 PROC PRRG4 PRRT2 PSD3 PTGFRN PTGIR PTPN1 PTPRF PTPRK PVR PWWP2B PXYLP1 PYCARD RAB13 RAB30 RAB42 RAB7B RAB8B RAB9A RAI14 RARRES1 RASA4 RASGRP4 RASL11A RASSF4 RBMS2 RCN3 RDX REL RELB RELL2 REPS2 RFTN1 RFX8 RGS1 RGS12 RGS14 RGS18 RGS2 RHBDD2 RHOBTB1 RHOBTB2 RHOF RNASE1 RNASE6 RNF125 RNF130 RNF144B RNF19B RNF208 ROBO1 RPP25 RTN4R RUNX2 RYR1 S100A4 S100A6 S100B SAMHD1 SAMSN1 SAP30 SAPCD2 SASH3 SAT1 SCARF1 SCCPDH SCD5 SCIN SCN11A SDS SEMA3C SEMA4G SERPINA1 SERPINB9 SESN3 SGPP2 SH3BP4 SHB SHF SHISAL1 SHMT1 SINHCAF SIRPB2 SLAMF1 SLAMF7 SLC12A7 SLC16A1 SLC16A5 SLC17A9 SLC19A1 SLC1A2 SLC22A23 SLC22A5 SLC26A9 SLC27A1 SLC2A6 SLC37A2 SLC41A1 SLC45A4 SLC46A1 SLC7A11 SLC7A2 SLC8A1 SLC9A9 SLC9B2 SLCO2B1 SLCO5A1 SLFN11 SMAD6 SMS SMTN SNCA SNX18 SNX24 SOCS1 SOCS2 SOCS3 SOD2 SORD SORL1 SOWAHD SPATC1 SPRED2 SPTBN1 STAB1 STAC3 STARD13 STK32C STRIP2 SULT1A1 SYN1 SYNE3 SYNPO SYNPO2 TAGAP TANC2 TBC1D13 TBC1D4 TBC1D9 TBXAS1 TCAF2 TCN2 TEKTIP1 TESC TESK2 TFAP4 TFPI TFPI2 TG TGFBI TGM2 TGM5 THBS1 TIAM2 TJP2 TK2 TLDC2 TLE1 TLR4 TLR5 TLR7 TM6SF1 TMCC2 TMEM123 TMEM131L TMEM132A TMEM150C TMEM170B TMEM273 TMEM86A TMOD1 TNFAIP3 TNFRSF18 TNFRSF21 TNFRSF4 TNFRSF9 TNFSF8 TNFSF9 TNIP1 TNIP3 TNNI1 TNNI2 TOP1MT TRAF1 TRAFD1 TREM2 TRIM36 TRIP10 TSKU TSPAN13 TSPAN32 TSPAN33 TSPAN4 TTC7A TUBB2B TVP23A TXN UBD UBXN11 UNC13B UNC5B UPB1 USP12 USP53 VIPR1 VMO1 VSIG4 VSTM4 VWCE VWF WDR86 WNT5A XYLB ZBED3 ZBTB10 ZCCHC24 ZER1 ZFHX2 ZFP36L2 ZFTA ZHX3 ZNF395 ZNF462 ZNF467 ZNF503 ZNF608 ZNF620 ZNF703 ZNF704 ZNRF1 ZSCAN2
